Source: Rummagene, which extracts columns of genes from supplementary tables. Genes are given as human symbols even where the study used another organism, and not in the table's order.

Genes (6): GNAS, TP53, IGF2, PRKAR1A, APC, MEN1
Column: v1.xml-TABLE_1-Gene

Paper: PMC4486052
